Paper: PMC11955141
Source: Rummagene, which extracts columns of genes from supplementary tables. Genes are given as human symbols even where the study used another organism, and not in the table's order.

Column: 10020_2025_1169_MOESM1_ESM.docx-0-Gene
Genes (7): GAPDH VEGFA THBS1 CCN1 ANGPTL4 WWTR1 YAP1
